Paper: PMC11175822
Source: Rummagene, which extracts columns of genes from supplementary tables. Genes are given as human symbols even where the study used another organism, and not in the table's order.

Column: js9-110-3591.nxml-Table_1-S100_family
Genes (10): S100A2, S100A8, S100A3, S100A5, S100A10, S100A13, S100A4, S100A14, S100A11, S100A1

Column: js9-110-3591.nxml-Table_2-S100_family_members
Genes (6): S100A5, S100A3, S100A10, S100A8, S100A13, S100A11
